Paper: PMC7452236
Source: Rummagene, which extracts columns of genes from supplementary tables. Genes are given as human symbols even where the study used another organism, and not in the table's order.

Column: main.nxml--Ensemble_Gene_ID; main.nxml--Gene_Symbol
Caption: (ATP8A2), Neurofilament light (NEFL), superoxide dismutase 1(SOD1), and NudE neurodevelopment protein 1 like 1(NEDL1) (**Table 1**)  List of Genes Annotated for GO:0060052 (Neurofilament Cytoskeletal Organisation) which Are Co-expressed with NME1 and STRAPINANEFHATP8A2NEFLSOD1NDEL1
Genes (6): ATP8A2, INA, NDEL1, NEFH, NEFL, SOD1
